Gene lists read by software from the paper's tables and supplementary files (Rummagene). Names were converted to human gene symbols, whatever the organism studied; row order is not kept.

Genes (1320): LY6D, KCNQ5, GALNT5, LRRN2, GTF2H2, RCSD1, ADGRV1, ADAMTS1, CCN2, TGFBI, ACY3, FAM133A, LRRC15, NSUN6, IGFBP6, QTGAL, ARHGAP20, CDSN, DKK3, LOXL1, B4GALT6, ATG9B, GRIK4, SLC17A9, CYP7B1, SGPL1, PAG1, PLAAT4, PTCHD1, GEM, GAMT, SCEL, ABHD4, S1PR1, ATF3, STEAP2, CLDN10, ROBO4, LPAR3, MICU3, CRISP2, HMSD, CUEDC1, RGS7, PYGO1, MISP, DCLK1, SAMD9, LOC102724428, CMKLR2, BBOX1, CPPED1, DYNC1I1, PSG2, TMPRSS5, SLC39A2, CRACR2A, PXMP4, LACTB, RIPOR3, BASP1, ALDH1A1, KCTD5, PRTFDC1, CTF1, TRIQK, TSPAN12, PODN, COL6A1, ANKS1B, RHOF, PTPRH, PGBD5, VIM, MAGED1, MCAM, CEACAM5, MGAT5, AZGP1, PGBD2, EMILIN2, IL17RB, HHIP, RNASE7, IL17RD, GJA1, PDE3B, FYN, MAGEE1, JPH1, LRRC51, PKP2, COL5A2, VTCN1, GPR162, SCAPER, CYP24A1, TJP3, SUSD2, CLU, SCG2, TENM1, MAP1B, SMYD3, NDST3, RCBTB2, SERPINB5, GRB10, TLE2, SPA17, ART4, APBB2, SEMA4A, ZNF462, MT1A, OLFML2A, NCR3LG1, VASH1, PTX3, SLURP2, PRMT3, HMGN5, NMT2, CYP27A1, HCLS1, WNT5A, TMEM225B, PRDM5, CST7, EFHD1, ARHGAP8, CPEB2, THBD, G0S2, MYL2, CTHRC1, CHRDL1, SLC2A11, FZD2, FAM110B, RUNX2, ARRDC3, CHIC1, C1orf115, CISH, GLIPR1, TMCC3, PHF19, MKX, SHC4, GFAP, WNT3A, PRDM1, DOCK4, BDNF, FES, NALF1, ENO2, MACROD1, SERPINE1, RAB9B, CHN1, ELK3, QPCT, STAMBPL1, SYT14, IL6, TLR4, UBN1, CALB1, RHOBTB2, TNFSF4, SLC22A3, ZCCHC18, MAMDC4, CXCL8, DACH1, CHRFAM7A, SPRR2D, CIB2, IFI16, SPINK7, CRISP3, S100A7, LY6E, POU2AF3, PRR11, KRT33B, FGF5, SSH3, RORA, GLI2, H3C6, PTPRR, RADX, PPL, PLCB1, CRACR2B, ITGA1, PPFIA2, EMB, LONRF3, NR3C2, SPINK8, TUBA4A, ARSJ, GLYATL2, PDE4D, KALRN, FOXQ1, PSG11, APBB1IP, TMSB15B, TMSB15C, MAP4K4, GPR3, HOXD1, UBR7, DDIT3, AKAP12, PDK2, SHOX2, PYGL, ADARB1, SNAP91, PCDHB13, TCF12, PDLIM4, APOD, IL32, HOXD3, PCNX4, NOTUM, BCL11A, EFCAB5, CKMT1A, CFH, CIBAR1, TIMP1, CLYBL, COMTD1, CACNA1D, CFAP58, NAGS, GFPT2, ANXA8L1, ERC1, NEK7, TRPC1, SYT12, SYTL5, DCP1B, FOXI1, ZBED2, ZNF697, FAM167A, PIK3AP1, ABL2, AKNA, PAQR8, TRIM61, L1CAM, PABPC4L, ZSWIM6, MSRA, IL1RAPL1, FOXJ1, IGFBP7, GAS1, PEAR1, C5orf24, SLC16A7, MYBL1, TRIL, PTPRE, FGFRL1, PTPRN2, WNK2, ARMCX6, AKR7L, FOXO6, RASSF2, DBNDD2, MMP24, PHLDB2, GPSM3, ITGB3, GPAT2, CCDC190, CCN3, SCRN1, SDAD1, TMEM255B, IRX3, LTC4S, SPRY4, TOX, ELAPOR1, BACH1, MARVELD1, GSTM1, TGIF2, TNF, ZFHX4, GAS2L3, EYA4, PTPN22, SLC37A2, ARHGEF9, ZNF500, STX1A, ASB9, PAXIP1, TMEM184A, FILIP1L, CCR1, RAMP1, CYP4B1, SMAD4, GALC, PDLIM3, PTPRB, EDIL3, ATP6V1B1, SPINK1, SLAMF7, TCEAL8, SPRR1A, PUS7L, KRT14, HSPA6, SOD3, RAB32, HSPA12A, NOS3, CAPS, NRK, ZNF22, PNMA8A, EDNRA, SPRR3, TMEM71, ADAM19, CDK15, PLCD3, FLNC, ETV1, C11orf86, SIK1, ATRNL1, EVI2A, IKBIP, RAB19, OAZ3, ZDHHC2, ATP13A4, TSPAN5, CCDC8, MEF2C, FOXF2, OTUB2, TEAD1, NAV3, SLC35G2, IRX1, RASGRP3, ALOX12B, DISP2, ILDR2, LPXN, ATP10A, PSG1, DAB2, PLXNC1, IGF2BP2, HHEX, PI3, SDK1, AKR1B15, KCTD12, BEND7, ENTPD8, RGS4, C10orf88, SFXN3, MAOA, BCL2L15, LAPTM5, IFI44, NXN, GNAI2, FAR1, NAP1L3, SGTB, ARMCX2, MICB, PAMR1, PRSS51, CRIP2, EN2, CYP4X1, TNFRSF10D, GMPR, UCN2, KCNS3, MCF2L, SYT1, CCDC68, RCN3, HRH1, SLC1A6, NEGR1, FMN1, HOXD4, SHROOM2, DNAH7, SMPDL3A, ADGRD1, TGM5, SLC39A14, KCNIP2, STPG4, SEMA6A, NR4A2, ALG10B, NCAN, CHSY3, TIMP2, CAPN13, APOC1, SSH1, RAB8B, GPR78, ZC3H12C, EN1, BCL2L1, PELO, ARHGEF6, ATP8A1, FLG, ATP1A3, CXCL3, COX6B2, INPP5F, CHST2, FAM110A, PDGFRB, DNAAF11, PLEKHG4, PPFIBP1, MYEF2, CMYA5, KRTAP3-1, GLIS3, HTR7, NCF2, SH2B3, NR2F2, DPY19L2, ERP27, SLC2A6, ICAM3, EPHA2, B3GALT5, CFAP119, MALT1, GNS, ZNF385B, FBXO17, FST, ARMCX1, ODAD2, SLC7A11, FSD1, SLC6A2, AP5B1, KRT83, CX3CR1, HS3ST3B1, ULBP3, VEGFC, INTS6L, PTAR1, ZNF214, COL16A1, ITGB1, SLC25A29, FRAS1, RHOBTB3, PGLYRP3, SNCA, ACSL5, LTF, GSPT2, NDNF, ATP13A5, ESPN, PIK3CD, PADI3, LTBP2, ST8SIA4, SPOCD1, ACTL8, KBTBD11, IPO8, LPAR1, SDCBP, PADI1, SYNE1, SNCG, MYCL, CITED4, PMS2, MAMDC2, CLCN4, STK33, FBXO27, PLAG1, NPBWR1, TGM2, CEP170, CYP2E1, RHOBTB1, TCEAL9, JADE1, P3H2, MET, SLC15A1, KRT4, ESAM, SACK1A, GSTP1, DYRK4, LANCL3, CFHR1, INSYN2B, CPE, SGK1, ZNF215, PDE4A, SOCS2, IL6ST, SPATC1L, SLC1A7, TOX2, ABCA1, IL2RG, GABARAPL1, JAZF1, SEMA3B, RAB34, AKR1B10, RBMS3, GPX3, LRRC75B, PHTF2, C8B, HDX, PLEK2, EHD2, SPRED3, SCX, FADS2, EDN2, TRABD2A, SMAD9, ZNF770, ATOH8, PIP4K2A, KHDRBS3, ROGDI, CREB5, TM4SF19, MSN, PCDH20, ELAPOR2, USP44, RTN1, INPP1, TTYH2, DUSP7, ITGA5, WDHD1, ZC4H2, EML1, SPRR2E, COL17A1, LRATD1, PLAT, TGFB1I1, PLEKHO1, DEF6, BEX3, ZNF652, CSPG4, SCIN, SPDEF, RADIL, ICOSLG, LTK, ANGPTL2, MXRA8, HEPHL1, MSMB, MGAT2, RPTN, KCNE5, CDHR3, CHST10, PROM1, ARHGAP12, CCND1, SEMA3A, CENPP, DOK6, DEAF1, DCST2, FGF13, VXN, CRACD, GALNT13, HMGA2, MPP4, KIFC3, PIK3CG, ANPEP, SP5, LMO1, PDGFD, GDA, SEMA3C, PSD3, ASB2, AK5, LAYN, FMNL1, AP1S2, GGT6, PSG3, ALDH2, FAM171A2, NOG, SLAMF8, ASAP3, MIA, SLC43A1, GSDME, H2AB2, TRPV4, IGFBPL1, CASP14, CSF2, CEBPA, COL8A1, CYFIP2, ABCA7, ITPKA, NFIA, PHEX, EFCAB13, POU6F1, EDNRB, PROCA1, LRP1B, GPX8, EDAR, DUSP5, SLC2A3, SPART, SNAI2, GALNT18, EVC, SERINC2, LGALS1, MSRB3, FABP5, DKK1, TRIM36, A2ML1, GPAM, RTL5, ISM1, CAPS2, FHL1, EMP3, LZTS1, CYP2U1, ZNF365, RAET1L, NPC2, GAD1, ADGRF5, PPP1R1C, ABHD14A, VWA1, PLCXD2, GRAMD2A, A2M, FUT8, PALLD, HVCN1, FCGRT, ZNF114, KRT13, WNT5B, IQCK, CTH, BICDL1, PDZK1, NUDT16L1, SKA2, WIPF1, CRISPLD1, CPQ, KRT20, APBA2, ZEB1, COL4A1, IGFBP1, CYBRD1, XRCC3, LMO7, KCNQ1, AK7, MECOM, SLC6A16, CELF2, CA13, ADAMTS15, ACSS1, LDHB, SYS1, CYP4F2, BATF3, IRX5, MCTP1, LAMC3, IFITM10, NRGN, PPP1R15A, SCLT1, PLAC8, IDUA, AKNAD1, NLRP1, GNG11, ARHGEF25, CNTNAP1, NES, SACS, GJA3, LOX, FRMPD2, PTPRG, SNAPC1, ARID3C, ZNF804A, MAGEA4, SLC6A20, NPM2, DDN, MPP1, LTBP4, TOR4A, AGAP2, BIRC3, MAP1LC3A, ANKRD1, SLAIN1, CYBB, FOXA2, SRPX, SORCS2, TMEM154, CD82, CAVIN3, KRTAP2-1, CALHM2, IGDCC4, LGR5, EPDR1, FGF2, CP, MXRA7, MYL9, FLRT2, SMARCA1, ETV4, CCDC74A, SLC7A2, FOXN2, TNFRSF19, CAVIN2, ZNF699, SLC39A10, CREB3L4, COL4A2, LOC728392, BIRC2, NRARP, TRPC3, TRERF1, AK3, C6orf15, DEGS2, LY6L, HACD1, TTPA, DNAJC25-GNG10, SCN5A, FKTN, KIF26B, C4A, GPAT3, HKDC1, KRT85, MT1E, SLITRK5, PCDHB8, HERC5, FRMD5, VGLL3, TMEM238L, IFIT1, ADAMTS16, APBA1, ARHGAP40, INHBA, VGLL1, PARP4, CLDN11, FEZF1, SOX5, CES1, ERFE, SUGCT, ADAM12, MAL, OGFRL1, ZNF775, XAGE1A, FOXP1, BMAL2, CCNA1, SLPI, NDP, HBEGF, LCP1, HAS2, LRRC75A, TICAM2, TMEM63C, PDE2A, IGFBP4, CAMK4, S100A8, LEF1, MRPS27, LHFPL6, COCH, HSPB8, IGSF9B, MFAP2, APCDD1L, DPYSL3, ABLIM3, FSTL1, ARL4C, MGAT5B, COL13A1, DNER, ZNF671, TMEM92, CAPN5, LDOC1, PRR9, KCNK2, CORO1C, MAPRE2, SLC40A1, PID1, IFI27, LRRK1, CACNA2D1, LARP6, B3GNT8, GALNT11, ETS1, HOXB9, JHY, SDC2, STAC2, IFI27L2, PPM1K, KRTAP2-3, ARHGEF28, FRMD6, ETV5, ASB8, ZCCHC24, IRAK2, TSTD3P, XAGE2, ARHGAP42, BANK1, AP2B1, SEMA3E, NOSTRIN, MRC2, GPNMB, NECAB3, NXF3, CA12, LRIG1, PLCL2, LRP4, RFX3, RAPGEF2, HSPA4L, PSG9, VEZF1, CFL2, PANO1, PALD1, CSF3R, MGP, NLGN1, BCAS1, TCEA3, HCAR2, ZNF275, DCBLD2, CPED1, APLN, ACTBL2, RAB30, VSTM2L, DDHD1, CCL26, C8orf48, NELL2, PARP11, SYCP2, SATB1, PSG5, HSD17B1, EPB41L2, ITGA2, ARHGAP22, KRT86, EPHX4, ALPK2, A4GALT, PCDHGB2, LPP, UAP1L1, GMFB, NDRG1, C12orf75, TRAF1, CLIC6, F2R, MGRN1, PMAIP1, GLYR1, GREM2, KCNK7, SLC49A3, DPF3, CYP4Z1, SLC2A13, CD40, VAV3, IRAK3, RIMKLA, PAQR3, ADAMTS6, CYP2S1, SPANXB1, TRPV2, SLC30A10, RBM24, KLK10, KLHL4, HERC6, FAM171A1, XK, KIF17, CDYL2, FER, TMEM158, CPAMD8, GLS, NKX3-2, MMP16, SPANXC, CHDH, MID1, TBL1X, LIFR, TGFBR2, PKP1, HEG1, PTGS1, SLC2A14, PAQR5, STX2, ECM1, FAM78B, ZNF311, MELTF, TMEM171, TMEM121, NRROS, ZC2HC1A, LETM2, UGT8, FSTL3, RASL10A, SERPINB9, TXNIP, RHOJ, LIMK1, PNMA2, PPP1R3C, TNFAIP3, SLCO1B3, CCDC74B, CUBN, TMPRSS11E, PADI2, GJB2, GPR63, CD101, TRIM17, ANK2, APCDD1, GPR176, ARRDC4, LRRN4, PALMD, NGFR, KLHL29, DGCR6, SLC35F3, RBMS2, GYG2, FAM13C, DUSP1, ADTRP, ACSS3, E2F5, ZNF521, CLMB, UBALD1, CDIP1, MAML3, ZC3H11B, CAMK1, MB, GOLGA8H, HYDIN, PROS1, CCDC169, KLF4, STK4, ADAM11, HTRA1, RB1, C2orf72, ALDH3B2, VSNL1, CMBL, DNMBP, CFAP299, MBIP, AHNAK2, NT5DC3, CHADL, CXCL2, GPC6, TNNT1, MYOM2, NXPE3, ABHD2, CD22, OPLAH, CXCL1, C19orf33, SELENOM, ICAM2, ID1, ADAMTS14, C4orf46, HHLA1, MYORG, TENM4, PRRT2, SKAP1, ZNF385A, TMEM64, MUC4, MSANTD3, PLPP4, HEYL, GDF11, PDZD8, CD68, KIF5C, MAP3K15, CNKSR2, BRSK2, ACSL4, PRSS12, AXL, CALHM5, ZNF618, COL5A1, CORO2B, ATP8B3, NINJ2, PCDHB11, MUCL1, PHYHD1, SORD, STEAP1, BMI1, AOX1, EEF1A2, NR2F1, GHRL, GNA15, EFHD2, MSX2, FAM216A, FPR1, ZNF655, FAM43A, SULT1A1, CARD11, ANK1, PTN, ZNF662, LONRF2, TNFRSF1B, NUPR2, CTNNA1, NEK6, SELENOP, NECTIN3, WNK4, F13A1, WNT11, C4BPB, RFTN1, APBB1, S100A9, DLC1, EVI2B, COLGALT2, GULP1, DUSP6, KRT75, FBLN7, CLGN, PPARGC1A, SVEP1, ARMCX4, WFDC2, AXIN2, DGKD, PHYHIP, KISS1, CDK6, ARMCX3, OR2A5, BEX2, DPP4, DDIT4L, FBN1, DCLK3, PRDM8, FN1, MARCHF4, SPRR2A, HSD17B11, HOXA4, TMEM218, PDE9A, NLRP3, STARD3NL, GRPR, MOXD1, TMEM200B, IQCN, FCGBP, SCPEP1, SPRED1, SLC23A1, GDF15, BPIFB1, TP53I11, LAMA3, PTGER4, PLEKHG7, BICC1, RNF182, PFKM, NFATC2, WNT6, SLIT2, ANKRD34B, GPR173, CREB3L1, ABCC4, S100A7A, IRX6, HOXC9, AFAP1, CTNNAL1, IVL, FTL, FUT4, GCNT1, SPATS2L, CLDN12, CA2, PLAU, WWC2, OSR1, AKR1C3, NPNT, CCDC3, ZNF596, KCNN1, APOBEC3C, MATN3, CDH4, MEIOB, IGFL4, TFPI2, BEST3, PKIA, RAB3B, BCAT1, KIAA1755, DDX60L, MOSPD1, ERC2, NRG1, ROBO2, ZEB2, PSG4, IGFBP2, FBXL20, EFEMP1, B4GALNT1, CCL2, NAIP, BMP4, SGCB, CKMT1B, FOXA1, ZNF718, SATB2, AMIGO2, TENM3, SH3BGRL, FHOD3, NEFH, MEX3B, ADAM32, WNT4, WNT7A, CHRNB1, FHOD1, ARAP3, AGPAT4, ROBO3, ARHGAP6, PSG6, SERPINE2, COL27A1, IL6R, SMURF2, FADS1, ZFYVE28, MED12L, PDP1, BMP6, RASSF4, PBDC1, ADAMTS12, ADGRE5, KAT2B, HDGFL3, PRDM11, ARMH4, DLG1, CLDN3, PITX2, CD8A, CST3, OSBPL8, MICAL2, NTNG2, ADRA1B, SELENBP1, WASF3, SH2D5, PLEKHG4B, PMP22, LOXL4, ORAI2, CDC14B, COL28A1, CMTM3, MAPK11, GPRASP2, ZMAT1
Column: Table_2.xlsx-DEGs-ensembl_gene_id
Caption: biological processes altered by overexpression of β-catenin in TNBC cells. Differentially expressed genes ( **Supplementary Table 2**)  Differentially expressed genes and GSEA of 468’OE vs. 468’P  Click here for additional data file

Genes (1317): EPDR1, SNAI2, PCNX4, PSG6, SEMA4A, SHC4, IFI27, EN1, PGLYRP3, LRP4, FMNL1, FOXN2, FUT8, C6orf15, ZNF215, SLC6A16, PLCXD2, RHOF, OAZ3, NCAN, SH2D5, SLC2A6, FST, GPR173, CNKSR2, AXIN2, ACSS3, MB, PARP4, JAZF1, CMKLR2, NUDT16L1, UGT8, PPL, PADI3, RTN1, TLR4, SLAMF8, IL6ST, NRK, FAM43A, LHFPL6, PSD3, LARP6, IRX1, ANKS1B, CUBN, KRT4, FLNC, PMAIP1, LOXL4, PRR9, HTRA1, GJB2, H2AB2, PCDHB13, CTNNA1, SSH1, KIF5C, RHOBTB2, GPSM3, GALNT5, PDGFRB, PSG4, NDNF, PLCD3, ITGA5, TM4SF19, PTPRG, LGALS1, BCAT1, SATB2, CD40, C2orf72, SLITRK5, ARMCX4, C11orf86, UCN2, ACY3, ZFYVE28, COLGALT2, INSYN2B, TP53I11, PLEKHG4, SPOCD1, CCDC74B, NAGS, GPAT2, IKBIP, GFAP, KCNK7, COL8A1, FHL1, AKR7L, GJA1, FRMD6, HOXB9, DNMBP, ARRDC4, H3C6, MET, BIRC3, CLDN10, VXN, CXCL3, GREM2, ARMCX2, ZNF804A, AK5, KLHL4, UAP1L1, DGKD, FLG, ITGA1, SERINC2, KCNQ5, AKAP12, SPINK8, MT1A, VSNL1, FOXA1, FOXP1, CORO2B, FABP5, CFH, PKP1, MAGEA4, GPX8, CREB3L1, INPP5F, ID1, NELL2, SLC16A7, CYFIP2, DEAF1, GSDME, RAB34, STPG4, SCLT1, CLIC6, CRACR2B, IGFBP2, MGP, BEX3, CRACR2A, FYN, SCN5A, NFATC2, AHNAK2, BCAS1, ZNF500, PIP4K2A, KIFC3, PMP22, HOXD3, CAMK4, MICU3, SSH3, ERC2, COCH, TMEM121, DGCR6, FPR1, CSPG4, PRMT3, SPRR3, PROCA1, ARL4C, MAMDC2, TRABD2A, FOXO6, GRPR, GHRL, PABPC4L, GSPT2, PLEKHO1, LRRC75B, RTL5, GNG11, GLIPR1, ACTL8, RBMS3, TCF12, SLC2A11, PCDHGB2, ZNF697, ARHGAP8, CTH, SMAD9, GPAM, ERP27, CFAP58, SEMA6A, PTCHD1, RAB19, CPED1, NRG1, CTHRC1, ADTRP, CKMT1B, ASAP3, NAP1L3, RBMS2, CLCN4, DISP2, DCST2, FGF5, CHIC1, SDC2, ZNF775, CDIP1, AKR1B15, HHLA1, ALPK2, TENM1, PEAR1, CHRDL1, TRIM17, MED12L, DDHD1, RASSF2, CORO1C, IRAK2, SPATC1L, SLC6A2, GMFB, CDHR3, SLC43A1, SGPL1, PDZD8, PDLIM3, COL16A1, PPP1R3C, SCEL, ABCC4, MSRB3, MRPS27, FAM171A1, ZNF462, ZMAT1, CALHM5, RCSD1, MT1E, GGT6, APBB1, ALOX12B, TCEAL9, TGFBI, FOXJ1, CDSN, LRIG1, CXCL1, SLAMF7, AFAP1, RAB3B, ADAMTS1, ZNF652, SLC7A2, KRTAP2-1, PLCB1, DACH1, LRRC15, STAMBPL1, COL17A1, FBN1, LY6D, LPXN, SEMA3A, SLURP2, SYNE1, S100A8, A2M, ARHGEF25, PHEX, PODN, MYCL, PPP1R1C, PHF19, KRTAP2-3, SPATS2L, CYP2S1, ARID3C, ADAMTS14, BPIFB1, SMPDL3A, APOD, RHOJ, NECAB3, TICAM2, CMTM3, ETV5, DPF3, CDH4, RAB32, EFEMP1, CTNNAL1, GTF2H2, ITGB1, MYBL1, TOX2, ABCA7, HMSD, SORCS2, ACSL4, CTF1, RHOBTB3, CRACD, LAYN, PSG3, KBTBD11, ROBO3, SPRED1, APBA2, ZNF770, PSG1, HSD17B1, TMEM71, GPR176, NMT2, TGIF2, SELENBP1, TTYH2, ZBED2, FZD2, TLE2, HCAR2, ARMH4, PSG2, DCLK3, HMGA2, TRIL, BEST3, LMO1, WIPF1, MUCL1, ITGA2, DKK3, PDGFD, MGAT2, ADAMTS15, CES1, ATP8A1, IL17RD, NAIP, FAR1, SLC7A11, DNAAF11, SCRN1, RCN3, LRATD1, TRPC3, SERPINB5, SLC35G2, TIMP1, ATF3, EEF1A2, PTPRR, WASF3, CYP27A1, APLN, ARHGEF28, CD68, STK33, A2ML1, IGFL4, SLC23A1, PBDC1, NRGN, PLXNC1, SPA17, IRX3, SLC37A2, LCP1, CPQ, TRPV2, LETM2, ITGB3, SGCB, NFIA, CARD11, CA12, MAP1LC3A, EVC, SYT1, PIK3AP1, LTBP2, PLAU, HOXD1, C8orf48, PTPRE, LTF, SLCO1B3, WNT3A, HHEX, HOXC9, KIF17, DCBLD2, GRIK4, NXN, CCDC74A, NR2F2, TCEA3, ARAP3, NES, SKA2, DPP4, LANCL3, RAB8B, HKDC1, SLC39A10, LY6E, FAM110B, SGK1, DDX60L, HYDIN, NOSTRIN, DEGS2, E2F5, TGM2, SKAP1, FGF2, DPYSL3, BEND7, HDX, ADGRF5, KCTD5, SACS, ARHGAP42, SVEP1, TNFRSF19, BEX2, SLC39A2, LIFR, LTBP4, ASB8, WNK2, ABL2, CHST2, RNASE7, PNMA8A, DYRK4, SELENOP, IVL, LDHB, MIA, CELF2, BMAL2, PAXIP1, ASB2, BMP6, PLEK2, MECOM, CYBB, CHN1, COL6A1, HVCN1, ZCCHC18, CLMB, ADAMTS6, EFCAB13, AGAP2, CLDN11, VTCN1, PNMA2, NPC2, MAPRE2, SLC25A29, CACNA2D1, GSTP1, MOSPD1, HMGN5, GDF15, HBEGF, IRX5, MICB, NSUN6, NALF1, KCNS3, ARHGEF9, RADX, MYOM2, LZTS1, ROGDI, ZNF671, DYNC1I1, MYL2, MATN3, RFTN1, ALDH1A1, AGPAT4, CAMK1, PSG5, TMEM154, CDYL2, SRPX, DLC1, SDK1, BCL2L15, LTK, ABCA1, JPH1, SYT12, WNT4, KRT75, COMTD1, ATP13A5, LPP, CAVIN2, ARMCX1, ANKRD1, DEF6, NTNG2, RBM24, SLC2A13, ELAPOR1, ZNF365, ETS1, PDE3B, ANK2, SLC15A1, COL28A1, ACSS1, RAB9B, JADE1, RGS7, HRH1, SLC1A6, ESAM, KRT33B, POU6F1, TRIM36, IGFBP7, SMARCA1, PRDM8, GPNMB, ZNF275, PITX2, FN1, EHD2, TNNT1, CST7, MALT1, PADI2, DOCK4, PPFIBP1, PTN, NLGN1, MBIP, GNAI2, CHDH, MMP16, TRIM61, CENPP, CYP4F2, CCL2, RGS4, LY6L, PGBD2, SCG2, WFDC2, CISH, EFHD2, LPAR3, SPRR2D, ORAI2, C1orf115, MACROD1, XAGE1A, ADAMTS12, SPRY4, BIRC2, MARVELD1, SNCG, EPB41L2, KCNE5, NCF2, OR2A5, ALDH3B2, FER, BASP1, NR2F1, STX2, SGTB, DNAJC25-GNG10, ZFHX4, PALD1, CLDN3, ICOSLG, C12orf75, C4BPB, TMEM238L, HEPHL1, CX3CR1, IQCK, APCDD1, SH2B3, A4GALT, SLC6A20, ST8SIA4, C19orf33, EMILIN2, DCP1B, MFAP2, SEMA3E, GJA3, GPR162, CSF3R, PROS1, TCEAL8, MSMB, ADGRE5, LOX, KISS1, OSBPL8, TNF, HSD17B11, GPAT3, ICAM3, PAMR1, ANK1, CCDC8, FSD1, FADS2, INPP1, ARHGAP12, IFI16, PIK3CG, AK3, TOX, TMPRSS11E, VGLL3, ARHGEF6, CCDC169, NLRP3, GYG2, TNFAIP3, CAPS, RPTN, ETV1, FAM167A, NXF3, PTAR1, KRTAP3-1, GAS2L3, CCR1, SUGCT, VASH1, DDN, MAP4K4, TMEM64, NRARP, RUNX2, GPX3, DAB2, PCDHB11, CYP2U1, EVI2B, CREB5, KIF26B, IPO8, CP, PLAAT4, ENTPD8, MAGEE1, EDAR, AKR1B10, MUC4, SLC35F3, HAS2, CACNA1D, CFAP119, FBLN7, LOXL1, SIK1, THBD, SPDEF, BANK1, GALNT13, INTS6L, PADI1, ZNF214, PID1, AXL, IGDCC4, FKTN, PDP1, HTR7, MGAT5B, SACK1A, KRT20, PTGER4, SPART, WDHD1, EDNRB, ZNF385B, VWA1, PRTFDC1, FBXO17, ABLIM3, SATB1, C4A, L1CAM, KCNQ1, EYA4, STK4, NPM2, RAPGEF2, VGLL1, TGM5, EFCAB5, SCX, CRIP2, NEK6, PTPRB, LTC4S, PRRT2, CHST10, IGF2BP2, GSTM1, GRAMD2A, PIK3CD, FAM110A, COL4A2, MXRA8, EVI2A, APBB2, IGFBP1, STEAP2, ZEB2, PRDM1, ATP10A, ROBO4, PPP1R15A, UBR7, C10orf88, WNT11, CYP4B1, OTUB2, RB1, KALRN, IGSF9B, FRMD5, KIAA1755, NOTUM, SLAIN1, RASL10A, TMSB15B, PAQR8, KRT85, TGFB1I1, C8B, PRDM5, SPRED3, COL5A2, FAM13C, MAOA, ESPN, GLYATL2, B3GNT8, PTX3, MEX3B, MELTF, SFXN3, GNS, DNAH7, PFKM, SLC30A10, PRSS51, ATG9B, BICDL1, WNK4, TMEM63C, MAPK11, TMEM225B, CALHM2, WWC2, ALG10B, SNCA, SPINK7, FADS1, FBXL20, WNT5B, GEM, KCNN1, DLG1, AKNAD1, MAL, ILDR2, CD22, FRAS1, GPR3, PLAT, SCAPER, PLAC8, B3GALT5, TEAD1, IQCN, AP2B1, MID1, PMS2, MAMDC4, NCR3LG1, MRC2, CHSY3, APBB1IP, IFI44, LRRN4, SMURF2, MOXD1, XAGE2, CCND1, BATF3, FEZF1, SLC2A14, CFL2, PHTF2, RAET1L, PAQR5, ACTBL2, GALC, CCN3, EFHD1, NRROS, TSPAN12, C5orf24, ZC3H11B, KLK10, LAMA3, RCBTB2, LRRC75A, GALNT11, ATOH8, SYS1, PAQR3, TFPI2, ARSJ, ARHGAP40, SEMA3C, MYL9, FBXO27, SOX5, WNT5A, ZNF521, GLIS3, MEF2C, ITPKA, GLS, FES, EDNRA, NR4A2, CHRFAM7A, PGBD5, GPR78, ADAM32, ADAMTS16, MARCHF4, ATP1A3, UBN1, PALMD, FTL, LONRF2, LAPTM5, GPR63, ZCCHC24, CNTNAP1, PELO, SERPINE1, TOR4A, ATP8B3, IDUA, IFITM10, SDAD1, EPHA2, PLPP4, EML1, TMCC3, TMEM184A, ETV4, OSR1, NEGR1, ERFE, MSN, BACH1, TIMP2, SHOX2, IL6R, BBOX1, CPE, USP44, SMAD4, ATP13A4, FCGRT, CA13, PKP2, LONRF3, S1PR1, CLYBL, CLU, SLIT2, FAM216A, UBALD1, S100A7A, CEBPA, TNFRSF1B, STX1A, KAT2B, KHDRBS3, PHLDB2, NINJ2, NR3C2, ARRDC3, PI3, HOXD4, LACTB, DKK1, KRT83, ANPEP, BDNF, FOXA2, CPEB2, MSANTD3, CFAP299, SAMD9, HDGFL3, PDZK1, CMBL, ZNF114, FLRT2, RADIL, TNFRSF10D, PXMP4, HSPA4L, FMN1, CCN2, CDK15, FSTL1, B4GALNT1, SH3BGRL, WNT6, JHY, PSG11, MCTP1, TBL1X, PKIA, TMEM171, MGAT5, G0S2, IL32, CYP4Z1, PDLIM4, MKX, MSRA, NDRG1, TMPRSS5, PCDHB8, COL5A1, GOLGA8H, ABHD4, EDN2, ATRNL1, ARMCX3, DNER, FRMPD2, NT5DC3, ZSWIM6, HS3ST3B1, ZNF699, IFIT1, CAPN13, CLDN12, LRRN2, GCNT1, ADGRV1, SLC39A14, FOXI1, XK, CD8A, TRERF1, DOK6, HSPB8, DUSP5, APCDD1L, TRPC1, ZNF311, SCIN, CKMT1A, VEGFC, CEP170, HSPA6, CCNA1, OPLAH, P3H2, PPM1K, LMO7, ASB9, LAMC3, LRRK1, LRTOMT, ADGRD1, DUSP7, FHOD1, FILIP1L, PDE9A, EPHX4, PTPN22, PARP11, ATP6V1B1, IL1RAPL1, SNAP91, MAP1B, CRISP2, KCTD12, TMEM200B, VAV3, SCPEP1, SOD3, GABARAPL1, PSG9, NXPE3, CAPS2, SLC1A7, RHOBTB1, QTGAL, SHROOM2, NDST3, SMYD3, EMP3, PHYHD1, CRISP3, DPY19L2, NPNT, COL4A1, IL6, COL13A1, RIPOR3, NOS3, NDP, F13A1, NKX3-2, AKNA, GALNT18, SOCS2, NUPR2, GLI2, PLEKHG7, CYP4X1, MXRA7, NAV3, TGFBR2, IGFBP6, RFX3, F2R, ECM1, BRSK2, SYT14, IGFBPL1, RORA, LEF1, KLHL29, DDIT4L, ZNF655, CIB2, CALB1, B4GALT6, SP5, CD82, ABHD2, ADAM19, DUSP6, SLC17A9, CHRNB1, CXCL8, CXCL2, APOC1, XRCC3, PLCL2, FOXQ1, TRPV4, BMI1, MPP4, ANGPTL2, KCNIP2, HERC5, CFHR1, ZNF596, PTPRH, MSX2, NOG, FAM133A, PROM1, GRB10, ART4, ZEB1, PYGL, SUSD2, CDC14B, SLC2A3, PDE4A, HCLS1, APBA1, CCDC68, CYP2E1, MISP, DBNDD2, PRDM11, TTPA, INHBA, HSPA12A, CREB3L4, S100A9, ELAPOR2, TENM3, MYEF2, ADAM11, LDOC1, DDIT3, TMEM218, CYP24A1, DUSP1, NEFH, ICAM2, SLC40A1, PAG1, CAVIN3, PTGS1, MAML3, CPAMD8, IFI27L2, TRAF1, ARHGAP6, ERC1, ULBP3, GAD1, OLFML2A, PDE2A, IL2RG, AP5B1, DCLK1, FCGBP, SELENOM, ZC3H12C, LIMK1, WNT7A, SYCP2, ZC4H2, CIBAR1, RAB30, SLC22A3, KRT14, PALLD, ZC2HC1A, BCL11A, SYTL5, RAMP1, ABHD14A, ZNF22, NECTIN3, AZGP1, CASP14, MEIOB, CYBRD1, C4orf46, SORD, SEMA3B, GMPR, STAC2, GPRASP2, IGFBP4, GAMT, ODAD2, MYORG, BICC1, ADAM12, CPPED1, PRR11, SULT1A1, CEACAM5, PYGO1, CHADL, TMEM158, SPANXC, CITED4, BCL2L1, STARD3NL, ISM1, FOXF2, PUS7L, COL27A1, KRT86, SNAPC1, POU2AF3, MGRN1, ENO2, STEAP1, EN2, PPFIA2, VIM, SERPINB9, DHFR, CA2, SERPINE2, MAP3K15, CSF2, CCDC190, CRISPLD1, PPARGC1A, COX6B2, FGF13, CDK6, MMP24, EDIL3, QPCT, ZDHHC2, GDF11, MCF2L, TUBA4A, CUEDC1, HERC6, IRX6, TMEM92, MICAL2, RASSF4, LPAR1, AMIGO2, PRSS12, FUT4, CLGN, PTPRN2, PCDH20, BMP4, SPRR2A, LRP1B, HACD1, TSPAN5, TXNIP, LGR5, SPRR1A, ARHGAP22, SDCBP, NLRP1, CCL26, MCAM, CMYA5, ACSL5, MAGED1, ANXA8L1, RNF182, KLF4, TMEM255B, NPBWR1, IL17RB, GLYR1, KCNK2, ZNF618, AP1S2, FSTL3, CAPN5, SLPI, VEZF1, AOX1, GPC6, ADARB1, TSTD3P, SPANXB1, TJP3, ELK3, AK7, ANKRD34B, APOBEC3C, PLEKHG4B, FHOD3, CYP7B1, ADRA1B, AKR1C3, GFPT2, ROBO2, GNA15, S100A7, GULP1, PDE4D, GDA, SPRR2E, PDK2, FAM78B, RIMKLA, PHYHIP, FAM171A2, RASGRP3, ZNF718, ZNF662, IRAK3, HEG1, TRIQK, TENM4, SPINK1, CCDC3, KRT13, VSTM2L, HHIP, SLC49A3, ARHGAP20, HOXA4, CST3, HEYL, FGFRL1, EMB, NEK7, GAS1, NGFR, OGFRL1, MPP1, ZNF385A, TNFSF4, CD101, ALDH2, ARMCX6, PLAG1
Column: Table_2.xlsx-DEGs-hgnc_symbol

Paper: PMC8340846 (part 1 of 2)
